Paper: PMC11041750 (part 1 of 3)
Source: Rummagene, which extracts columns of genes from supplementary tables. Genes are given as human symbols even where the study used another organism, and not in the table's order.

Column: 44161_2022_208_MOESM3_ESM.xlsx-T_cell_-_C0_DEG-T_cells_-_C0_DEG
Genes (115): GATA3, ATP8B2, S100A11, PAG1, SORL1, C1orf162, VIM, TMEM123, SLC40A1, ANXA5, HINT1, CD28, CMTM6, LPAR6, INPP4B, MYC, FLT3LG, MDFIC, CYLD, TTC39C, HNRNPLL, CDC25B, ATP2B1, LSR, IL6R, PKM, GIMAP5, GLIPR1, FXYD5, PBXIP1, PIM2, AHNAK, EMP3, CD4, CRTAP, PLEC, NPDC1, SH3BP5, TCF7, CD40LG, PPP1CC, IL7R, MAP3K1, C16orf54, YWHAH, TNFSF10, PLP2, RCAN3, ARPC1B, TAGAP, CTSA, KLF2, PASK, STT3B, CISH, HSPA1A, GALT, MAL, ANXA1, FYB1, SPTAN1, LDHB, IL10RA, AQP3, LTB, ELOVL5, CITED2, OPTN, BIRC3, NOSIP, ERN1, CRIP1, CRIP2, ITGB1, TRADD, KLF6, PFKL, CDC14A, TESPA1, CORO1B, GSTK1, DGKA, S1PR1, MAN2B1, EEF2, TIMP1, ARHGAP15, USP10, PTGER2, CTSB, TAGLN2, TNFRSF25, TAB2, PHACTR2, ANXA2, SERINC5, RILPL2, CD6, GPR183, ICAM2, THOC3, CORO7, PLSCR3, CD5, CD82, ADSL, TRAT1, TNFRSF4, HSPA8, COTL1, CLDND1, LIMS1, S100A4, EEIG1, S100A10

Column: 44161_2022_208_MOESM3_ESM.xlsx-T_cell_-_C1_DEG-T_cells_-_C1_DEG
Genes (208): CHD3, PSIP1, PYCR2, GIMAP4, CDKN1B, FAU, FHIT, EGLN2, TTC3, PRDX2, STMN3, UBXN1, PABPC4, SRSF5, FKBP5, RSL24D1, EIF4A2, TCF7, TSHZ2, CHMP7, TOMM7, FCMR, TRIM28, ABLIM1, IL17RA, RBM38, LDLRAP1, HMGA1, CXCR4, VPS51, GIMAP5, MAL, SATB1, SESN3, IL6ST, FLT3LG, SARAF, BCL11B, CRLF3, GIMAP7, UQCRB, SELENOH, LSM5, CCR7, EIF3L, LDHB, EIF4B, DENND2D, CD40LG, EEF1G, TGFBR2, OXNAD1, SH3YL1, RASGRP2, AQP3, PPA1, CLNS1A, SOD1, STAT1, SELENOM, COX7C, COX4I1, CNN2, C1orf162, EIF3M, PTMA, CD7, NPM1, ITPKB, CCT3, SMDT1, NACA, CHCHD10, PQBP1, EEF2, TUBA1B, ATP6V1G1, FUS, EEF1D, LTB, ABHD14B, OXA1L, H1-10, ATP5MC2, EIF3H, NUCB2, ALKBH7, GYPC, IMPDH2, PRKCA, ID3, NOSIP, SNRPN, CD27, LIMD2, PFDN5, NSA2, ATP5PO, SERP1, RCAN3, DCXR, ST13, BACH2, TMEM106B, EIF3D, NDFIP1, BTG1, SERINC5, IL16, SUSD3, FOXO1, EIF2S3, TMEM204, UBA52, GPSM3, NELL2, ATM, DGKA, BTF3, HNRNPA1, CAMK4, JAK3, RSL1D1, RHOH, ANXA2R, RGCC, C1QBP, ANP32B, CD4, TRABD2A, RACK1, CD3E, SMIM26, ANAPC16, GPX4, SELL, SLC25A6, PABPC1, HSPB1, TRAF3IP3, KLF2, ATP6V0E2, SDR39U1, CD37, TPT1, IL27RA, MARCKSL1, PRMT2, NAP1L1, EIF3F, PLSCR3, ACTN1, LBH, SYPL1, MYC, SF1, EIF3E, C12orf57, CMPK1, TESPA1, GIMAP2, RGS10, APEX1, PDE7A, CCT8, TMEM131L, NOP53, IGBP1, THOC3, LTBP3, ERP29, ITGA6, PNISR, GIMAP1, PDE3B, TMC8, CALM3, CCNI, LAGE3, EIF3G, UXT, SPINT2, APBB1, LEF1, MT-ATP8, CYTIP, PPP1R2, PIK3IP1, HSP90AB1, SRSF1, FBL, CCT4, BTG2, RIN3, PCBP2, HSPD1, MCUB, ARMH1, MAML2, EEIG1, EPHX2, UBAC2, LEPROTL1, ZRANB2, EIF3K, LTA4H, TOMM20, FOXP1

Column: 44161_2022_208_MOESM3_ESM.xlsx-T_cells_-_C2_DEG-T_cells_-_C2_DEG
Genes (252): NACA, LIMD2, LDHB, LINS1, PCED1B, IL7R, UBA52, FCMR, CLNS1A, TMEM131L, LETMD1, SOCS2, ST6GAL1, RSL1D1, SH3YL1, LTBP3, ERP29, TRAF3IP3, SESN3, TESPA1, LTA4H, NOP53, RACK1, ZNF101, TPT1, TGFBR2, SPINT2, LEPROTL1, IKZF1, PLAC8, HNRNPA1, CAMK4, ETS1, TOMM7, GIMAP2, ITGA6, PPP1R2, EIF3D, BTF3, COX7C, UBXN1, EIF3H, TMEM204, TMEM63A, NFKBIZ, EEF1D, PYCR2, PSIP1, SERP1, TPR, INPP4B, UBQLN2, NELL2, BNIP3L, OXA1L, MT-CO3, CD55, XBP1, SRSF5, NFKB1, CYTIP, LSM5, ORMDL3, GALT, CMPK1, EIF3F, BACH2, PABPC1, KLF3, RSRP1, MT-ATP8, EIF3L, RIPOR2, TCF7, PRKCA, PIM1, H1-10, MBNL1, ATP1A1, CIRBP, PDE3B, ARID5B, RHOH, CXCR4, ITK, RSL24D1, HSPB1, UQCRB, ARMH1, ST3GAL1, EIF3G, PNISR, SMDT1, EPHX2, DPYD, PRDX6, PCGF5, BCL2, KLF2, SRSF8, CD37, RCAN3, GCC2, CYTH1, CD27, UBALD2, SDR39U1, STT3B, SELL, PDE7A, MCUB, ABHD14B, UGP2, DOCK10, PQBP1, CRLF3, TNFAIP8, FKBP5, NSD3, NDFIP1, REXO2, TRAT1, DGKA, UCP2, EIF4B, EIF3M, PTGER2, TSHZ2, CYLD, TAB2, TRABD2A, EIF3E, RIN3, FAM13A, GRAMD1A, MT-ND4, MGAT4A, FAU, PIK3IP1, NBDY, VPS51, MT-ND4L, CRTC3, SMIM26, MLLT3, TMEM106B, RASGRP2, CD4, NPM1, NUCB2, IL6ST, LTB, APEX1, APBB1, LPAR6, HSPA8, MAL, BTG1, LDLRAP1, TACC3, MDFIC, CISH, HNRNPDL, PIK3CD, UPP1, CHMP7, CDK6, EIF2A, SMAP2, SARAF, NAP1L1, COX4I1, FHIT, MSL3, PFDN5, EEF2, LEF1, STMN3, HSP90AB1, PPA1, FBL, SNRPN, FLT3LG, SOD1, HSPD1, PDE4B, SPTBN1, CCR7, EEF1G, TMEM243, PEBP1, MAML2, EIF2S3, CCNG1, ACTN1, PRMT2, RAPGEF6, TTC3, TMEM123, TXK, MT-ND1, UXT, EIF4A2, IL4R, GIMAP4, H1-3, ZRANB2, OXNAD1, TXNIP, MYC, SATB1, C1QBP, HINT1, GIMAP1, ABLIM1, PNRC1, SF1, MKRN1, PASK, GIMAP7, ADTRP, ALKBH7, ATP5PO, CNST, C12orf57, ATM, NSA2, TOMM20, ANP32B, STAT1, NOSIP, PIM2, RASA3, SLC40A1, SERINC5, FOXP1, TRIM28, GIMAP5, CD7, FOXO1, PABPC4, RGS10, LPIN2, USP10, ST13, SLC25A6, EPB41, ADD3, TAGAP, DPP4, IMPDH2, PCBP2

Column: 44161_2022_208_MOESM3_ESM.xlsx-T_cells_-_C3_DEG-T_cells_-_C2_DE3
Genes (143): TLN1, CTSW, BTN3A1, CDKN2D, NIN, CMC1, GNG2, PLAAT4, GPR65, OFD1, DIP2A, C12orf75, SH2D1A, PRKCB, AKNA, MATK, HLA-A, HLA-F, KLRK1, ABHD17A, FGFBP2, UTRN, IKZF3, CTSC, NKG7, CDC42EP3, PYHIN1, ARHGAP25, B2M, SASH3, NUCB2, STOM, RESF1, ID2, CLEC2D, KLRG1, ZEB2, SRGN, SLAMF6, GBP5, RORA, EPS15, KLRB1, ACAA2, CLIC1, GZMK, SAMD3, IRF1, FKBP11, ITGB2, RAP1B, PFN1, TSEN54, GZMA, STK10, ZFP36L2, PTP4A2, SYNE2, THEMIS, CD8A, GUK1, HLA-DPB1, CYBA, IL2RB, WIPF1, AOAH, DNAJC1, CD74, GSTP1, RAB27A, ARAP2, RUNX3, ITGAL, KLRD1, ITGA4, ERN1, MAPK1, EOMES, IL10RA, ARPC5L, PSMB9, PAXX, CLEC2B, NCOR2, BZW1, RAB29, MYO1F, CXCR3, AHNAK, EFHD2, CD81, PPP2R5C, MBP, TPST2, MT2A, FLNA, SYNE1, MYBL1, GNLY, HLA-DPA1, MSN, ZBTB38, LYAR, PARP8, CCL5, CD99, CBLB, SACM1L, PLEK, ACTN4, KLRC4, TGFBR3, PPP1CA, LITAF, YWHAQ, NHERF1, APOBEC3G, TBX21, IDH2, HCST, PIP4K2A, PHACTR2, RASSF1, ATP2B4, PTPRC, ZBTB7A, MT-CO1, CD8B, FYN, HLA-DRB1, DUSP2, SH2D2A, CX3CR1, CCL4, HLA-C, APMAP, GZMM, CST7, RNF213, PTPN4, PRF1, STK17A, GZMH

Column: 44161_2022_208_MOESM3_ESM.xlsx-T_cells_-_C4_DEG-T_cells_-_C4_DEG
Genes (259): CLIC1, SH3GLB1, SNRPB, RESF1, PHPT1, SYNRG, COX8A, IDH2, LGALS1, NCOR2, DIAPH1, ACTN4, SPCS3, KTN1, UQCRQ, ENO1, REEP5, ANXA5, RNF213, DOCK8, CTSC, CSTB, POLR2L, COPS9, TNFSF12, COX6B1, GUK1, KLRB1, TMEM50A, NDUFB1, TMEM258, PLP2, TPI1, CD82, ZNHIT1, CTSD, ATP5IF1, CD58, STING1, TRAPPC6A, TMSB10, LEPROTL1, TIMP1, BHLHE40, CORO1B, ANAPC11, JUND, MZT2A, LDHA, CYBA, TMSB4X, EMB, ROMO1, IDS, MIER1, CCND2, SAMSN1, STK17A, AKAP9, RBPJ, HLA-C, LY6E, EPS15, MAP4, CD69, CD40LG, TMEM238, PNP, AHNAK, CCNH, DRAP1, CD53, FKBP11, SRGN, MIF, CD96, CCNL1, APOBEC3G, TEX264, RGCC, BAX, DYNLL1, GPRIN3, CD63, TXN, JMJD1C, USP34, GAPDH, FNBP1, HLA-DRB1, PRNP, ATP5MK, ATP5F1E, STK24, TANK, GLIPR1, NAA38, TMCO1, SLC2A3, POMP, THEMIS, NUCKS1, NDUFS5, CAB39, FAM89B, JPT1, NR3C1, ATP5PF, SENP7, IQGAP1, ATP5MF, SEC61G, KLF6, TMA7, S100A6, NDUFB7, NDUFA1, CD44, HOPX, ELOC, SSR4, MICOS13, TMEM14C, PHTF2, SURF4, S100A4, DAD1, PSMB2, FOSB, COX6A1, DUSP1, COX7A2, VDAC1, DDX21, HCST, VIM, MT-ND3, GLIPR2, CTSB, PTPN7, IL2RG, GZMA, MT2A, PARP8, CDK17, MYL6, DDX3X, NCF1, CCDC167, COXFA4, EML4, PPP1R14B, NFKBIA, STK17B, UBC, ANXA2, ELOB, MCL1, GNAS, ATP5ME, S100A11, COX17, UBL5, DEK, MT1X, H4C3, NDUFB2, KRTCAP2, CD2, SAT1, TAGLN2, NDUFA3, BACC1, NDUFA13, NOP10, RABGAP1L, SON, TNFAIP3, STOM, SYNE2, PTPN22, TSPO, FOS, TMEM160, CAST, TNFSF10, PSME2, HIF1A, IL32, SEM1, S100A10, ANXA1, SLC38A2, ADGRE5, LCP1, SP140, OST4, CD4, COX6C, PFN1, ATP2B4, TACC1, MACF1, CD52, ITM2A, CD99, CXCR3, PTGER4, MICOS10, RHOC, JUNB, TUBA1A, PAFAH1B1, NDUFA6, CAPG, CKLF, PPIB, LGALS3, ITGB1, SIT1, PPP1R15A, GNG2, PGK1, BLOC1S1, CDC42EP3, PET100, TM9SF2, COX7B, COTL1, UQCR11, TPM4, ANKRD12, OCIAD2, ARAP2, IFI16, DNAJC1, NICOL1, DHRS7, CRIP1, JUN, SP110, SEC61B, IFITM2, MYL12B, CCDC107, RORA, DYNLRB1, CIB1, ALOX5AP, PSMB3, CD3D, CD74, IFI27L2, SH2D2A, PCNX1, BDP1, GZMK, ETFB, SEC62

Column: 44161_2022_208_MOESM3_ESM.xlsx-T_cells_-_C5_DEG-T_cells_-_C5_DEG
Genes (304): NFATC2, CYRIB, ARPC2, HLA-DPB1, RNF166, BSG, SYTL3, HLA-DPA1, ARHGAP26, STK10, LCP1, GNPTAB, CTSW, FCGR3A, CANX, BTN3A2, GPR65, PYHIN1, CDKN2D, ITCH, KLF13, MAPK1, RAB1B, IL2RB, RHOC, IFITM2, REL, PTGER4, RNF213, VCL, ACTB, CTSC, C1orf21, ACAA2, PLEKHF1, CYC1, IRF1, ARIH2, IER2, FCRL6, RNF167, POMP, DBI, KLRG1, C12orf75, PRF1, ADRB2, TAP2, SEPTIN7, TRAPPC10, DIAPH1, STAT4, SUPT4H1, PPP1R18, MXD4, GSTP1, FYN, IFI27L2, INPP5D, CISD3, PFN1, CLIC3, VASP, CD53, RASSF1, LYAR, RHOA, MT2A, CCDC107, RAP2B, KLRK1, ZEB2, GZMB, CCL4, CST7, ADAM8, CDC42EP3, SUN2, MSN, IQGAP2, ZBTB7A, HLA-F, AHNAK, APOBEC3G, MYL12B, BLOC1S1, LSP1, CD74, PPIB, TTC38, RAP1B, CD3G, HLA-DRB1, PDIA3, DOK2, STOM, DSTN, GZMA, FKBP11, EMP3, CD63, SAMD3, RORA, MIEN1, UTRN, SLAMF7, SELENOT, PPP1CA, CD99, ARPC4, PTPN4, ATP2B4, APOBEC3C, RALGDS, CLEC2B, APMAP, ARAP2, GNAI2, MYO1F, CYBA, PTPN18, SRPK2, SLC75A1, UBB, CFLAR, LPCAT1, PLAC8, TLN1, GNG2, TGFB1, CLIC1, ARHGAP25, PTPN22, GNLY, VAMP5, DGKZ, SASH3, MACF1, NDUFB7, CFL1, S100A4, ARF6, CAP1, PXN, FGR, P4HB, AOAH, CEP78, TIGIT, HSPA5, FLNA, CCDC88C, CYB561D2, PARP15, NHERF1, IFI16, SYNE1, ETFA, OSTF1, TGFBR3, SRGN, PTP4A2, GAB3, PIP4K2A, PPP6R1, PSMB9, FGFBP2, PRKCH, MTPN, BATF, EZR, YWHAQ, FMNL1, PRKCB, SIPA1, KLRB1, SLAMF6, ARL6IP1, ABHD17A, MIDN, CAPN2, EFHD2, AKNA, CDK2AP2, TPM3, BIN2, IKZF3, PYCARD, IL32, SH2D1A, FBXW5, ABI3, ARPC5L, APOL6, MBP, ZBTB38, SRSF9, IDH2, HLA-C, CALR, RAB37, HOPX, DIP2A, TSEN54, SSBP4, EOMES, KLRC4, TBX21, MT-CO1, SPON2, SYNE2, PRELID1, MYO1G, PAXX, G6PD, SLC20A1, MYBL1, ITGB2, LITAF, THEMIS, SCP2, RAB27A, PRSS23, IDS, TNFRSF1B, GBP5, RAB9A, CALM1, CCDC12, CTSD, CHST12, PPP3CC, CD81, ARRB2, B2M, ADGRG1, TNFRSF1A, GZMM, CYTH4, HLA-A, UBE2F, ITGB7, RASAL3, MYL6, PLEK, ANXA2, CLEC2D, PSMB10, IGF2R, TMED9, HCST, HSP90B1, CMC1, PTGDR, HLA-B, IFT25, ID2, LAIR2, PPP2R5C, ADGRE5, YWHAZ, PIK3R5, BTN3A1, PTPRCAP, PDIA6, KLRD1, UHMK1, S1PR5, MATK, PLAAT4, CAPNS1, DNAJC1, DHRS7, RAB29, PTPRC, ANXA1, PSMA6, ARPC3, SACM1L, BZW1, GUK1, CCL5, ITGAL, ARHGAP30, PRDM1, TAOK3, SPN, NFATC3, ARL4C, RABGAP1L, CD8A, PSMB8, NKG7, WDR1, CD8B, RUNX3, ANXA6, TPST2, GZMH, ACTN4, HERPUD1, CX3CR1, IQGAP1, SH2D2A

Column: 44161_2022_208_MOESM3_ESM.xlsx-T_cells_-_C6_DEG-T_cells_-_C6_DEG
Genes (175): SAT1, TPR, STAM, EID1, SYNGR2, SPTAN1, PIH1D1, FOXO1, REXO2, PRDX1, SYNE2, SESN3, IL10RA, MAT2B, CD28, CORO1B, EIF4E3, HLA-DRB1, SHMT2, ANKRD10, CMTM6, PHACTR2, CASP8, CMTM7, ELOVL5, LGALS3, ANXA2, CRTAP, RCAN3, MAP3K1, S1PR4, CASK, NCF4, HLA-DPA1, BIRC3, PPM1G, CTLA4, GBP2, EPB41, IL6R, S100A10, BATF, TTC39C, PRDM1, GBP5, SH3BGRL, R3HDM4, UCP2, ANXA5, HSPA1A, RAP1A, YPEL3, COX17, JAK1, SAMSN1, LFNG, ITGB1, CLDND1, ARID5B, TTN, EZR, CMTM3, PFKL, TBC1D4, PAK2, ID3, GLCCI1, CSK, JPT1, FAS, EIF3A, RAD21, PREX1, CDC25B, KIAA0040, RBM38, TNIP1, HEBP2, PHTF2, PDE3B, CERK, RCSD1, RGCC, IL32, CRIP1, HERPUD1, LGALS1, CD74, RHOG, TPM4, MED15, USP15, CHST11, TRIM22, SLFN5, TNFRSF4, ADAM10, NT5C, THEM4, SOD1, TIGIT, SNX20, CCR4, SKAP1, SMAP2, SELL, IL2RA, GAPDH, ATP2B1, PLP2, CCNDBP1, CD27, UXS1, NCOR2, FOXP3, UGP2, BCL2, NIBAN1, PKM, RTKN2, CTSA, SAMHD1, AQP3, FCMR, CARD16, DNPH1, ALDOA, ADK, PIM3, ABTB1, ISG20, IPCEF1, PIM2, IKZF2, PBXIP1, SIRPG, DOK2, GLRX, SIT1, OPTN, TNFRSF1B, ASXL1, IL2RB, FCRL3, DYNLL1, ARHGDIB, MAN1A2, HNRNPLL, GATA3, S100A4, F5, NSD3, TMX4, NCOA3, PARK7, DYNLRB1, IFNAR2, SMCHD1, RFTN1, PDE4B, CDKN1B, SELPLG, UBL3, PET100, GOLGA8B, YWHAH, ATP8B2, SFT2D1, TSC22D3, YWHAB, SDF4, MKNK2, PNPLA2, LSP1, CCM2

Column: 44161_2022_208_MOESM3_ESM.xlsx-T_cells_-_C7_DEG-T_cells_-_C7_DEG
Genes (313): SAT1, NKG7, HCST, CCDC107, TMA7, GYG1, ID2, PTPN22, GZMA, CD53, LCP1, TMSB4X, CLDND1, DUSP2, PARP8, SEM1, RAB27A, CCNH, COX5A, SEPTIN7, KLRK1, WIPF1, GNG5, SH3GLB1, CYRIB, GAPDH, PITPNC1, SNRPB, SON, CD44, UQCRQ, CD81, PIP4K2A, RASAL3, IDS, APOBEC3G, ITM2C, NUCB2, REL, DNAJC1, HLA-DRB1, TC2N, TOX, NUCKS1, PSMB10, IL32, TMEM50A, MAP4K1, SP140, CASP1, SASH3, CLTB, CST7, KLRD1, SRGN, GNAS, HLA-DRA, PTP4A2, MYO1F, KLRC4, PSMB3, COMMD7, SKAP1, STOM, EOMES, CASP4, AOAH, CLIC1, CD8B, AKAP9, KLRG1, REEP5, CD69, BSG, PSMB2, ABI3, CD63, CKLF, APOBEC3C, TMX4, PTPRCAP, ELOB, LAG3, HLA-DQB1, RAB8B, LYST, PFN1, MATK, PPIB, CD96, FOS, IFI27L2, MAP2K2, CCL5, ARL6IP1, PSMA7, ZNHIT1, ATP5ME, RESF1, SH2D2A, NDUFA13, YWHAZ, CALR, JPT1, HLA-C, PSMD8, HLA-B, PYHIN1, SRI, RUNX3, NHERF1, GZMH, KTN1, ZEB2, ARAP2, GPR174, PREX1, CHST12, THEMIS, USP34, ARHGAP9, PLEK, PARVG, COX6B1, ATP5F1E, COPE, HACD4, CTSW, PTPRC, RAB1B, APMAP, GZMB, CD99, LGALS1, AIP, FYN, ARPC2, SSBP4, ATF7IP, TMCO1, LSP1, EPS15, HLA-DPB1, GLIPR2, ANXA2, DOK2, STK17A, ATP5IF1, GNG2, PAXX, ALOX5AP, SYNRG, LY6E, PTPN7, PSMB9, TSEN54, HMGB1, HLA-DQA1, GLIPR1, CAP1, SLAMF7, ITGAL, ARF5, NDUFS6, NFATC2, ARHGDIA, PLAAT4, COX8A, PSME1, BZW1, MAP1LC3B, COX7A2, CRIP1, GZMM, MAPK1, SH3KBP1, NDUFB1, PECAM1, NDUFA7, SIPA1, PRELID1, HLA-A, ANAPC11, ITGB2, SEC61G, GUK1, ARPC5L, TMEM160, RABGAP1L, BLOC1S1, CD3D, NDUFB3, RHOC, DBI, KLF6, CARD16, PRF1, DYNLL1, KRTCAP2, UBC, ATP5PF, POLR2L, CTSD, RNF213, UBE2L6, CLEC2B, ITGB1BP1, TLN1, ACTB, PSME2, CD8A, ATP5MK, HLA-DMA, TIGIT, MAPRE2, PET100, CTSC, CORO1A, FNBP1, COPS9, PTGDR, SYNE1, COTL1, IL2RB, IQGAP1, PSMA6, SLC38A2, MYL6, EZR, MYL12B, ZBTB7A, SURF4, ACTN4, MT1X, SAMSN1, CCSER2, COX17, ARPC3, CBLB, SH2D1A, TPM4, CD74, GZMK, IKZF3, POMP, PSTPIP1, IFT25, TXN, XCL2, UBB, ATP2B4, RASSF1, PPP1R12A, TNFAIP3, IDH2, NICOL1, CMC1, ITM2A, UBL5, DEK, DRAP1, MT2A, NDUFA1, TMEM258, MXD4, PPP2R5C, NDUFA3, COX6A1, GSTP1, CD27, F2R, GBP5, PDCD4, CDK2AP2, ADGRE5, JUN, CD2, SAMD3, CCL4, PPDPF, HLA-DPA1, IFI16, GPRIN3, CISD3, ANXA5, BTN3A1, UQCR11, PARK7, SUB1, MSN, AKNA, CFL1, GPI, ATP5MF, IL2RG, HLA-F, CYBA, BAX, NCF1, ACAA2, CXCR3, PPP1R18, PYCARD, ROMO1, LYAR, TPST2, CIAO2B, ZBTB38, C12orf75, CMTM3, PPP1R14B, PPP1CA, NCOR2

Column: 44161_2022_208_MOESM3_ESM.xlsx-T_cells_-_C8_DEG-T_cells_-_C8_DEG
Genes (274): CD74, MCTP2, SLAMF7, CLIC1, MAPRE2, CD81, RALBP1, DIAPH1, GZMH, IL2RB, HMGN3, CDK17, ARPC5L, RABGAP1L, MATK, REL, CFLAR, TBX21, YWHAQ, C12orf75, ITGB2, PDIA6, DBI, SH2D1A, UBE2E3, CFL1, IFI16, APOBEC3G, GZMA, PARP8, PTPRC, SAMD3, MYO1F, AGTRAP, HLA-B, FGFBP2, RAP1B, STARD3NL, RECQL, PPP1R12A, INPP5D, PTPN18, ATP2B4, SCP2, TTC38, IQGAP2, CYRIB, SRGN, AOAH, CISD3, PIK3R5, CCSER2, PRDM1, MYO1G, PTPN4, ANXA2, GZMM, TGFB1, LASP1, GNPTAB, SPN, PLAAT4, RAB9A, APOBEC3C, SERPINB6, STOM, CTSW, PTPN6, IRF1, VCL, DERL1, SSBP4, SEPTIN7, LYST, TGFBR3, VASP, PXN, PYHIN1, MT2A, IKZF3, PYCARD, PAXX, BLOC1S1, CCL5, CST7, HSPA5, HLA-DPB1, FCGR3A, PIP4K2A, FLNA, MIDN, ARL6IP1, CX3CR1, FCRL3, CMC1, BIN2, BSG, PLEK, YWHAZ, KLRB1, ARL4C, IFI27L2, XBP1, CHST12, GPR65, KLRF1, GUK1, IGF2R, ZBTB7A, PECAM1, TNFRSF1A, DUSP2, NKG7, PLEKHF1, ACTN4, UBE2F, TSEN54, BRD2, ADRB2, CAST, ARHGAP26, PPP1CA, SYTL2, PRKAR1A, CAPN2, RNF213, SASH3, PRKCH, NFATC3, PRSS23, MSN, HOPX, RUNX3, ZEB2, KLRC4, ZNF22, UTRN, GLIPR2, NHERF1, CD247, LGALS1, GNG2, PLEKHA1, PTGDR, TIGIT, CEP78, AKNA, MBP, UBB, SYNE2, ERN1, ACTB, RAB29, H1-4, FKBP11, PPP2R5C, LCP1, EOMES, STK10, C1orf21, TPST2, DOK2, HLA-C, ADGRG1, PFN1, SYNE1, CDC42EP3, PTPN22, CTSC, RORA, GZMB, ADGRE5, PSMB9, ADAM8, PSENEN, KLRD1, G6PD, HERPUD1, IDS, MYBL1, CD99, CAPNS1, PRKCB, BHLHE40, FGR, CLIC3, TUBB4B, HCST, PRKACB, SH2D2A, HLA-A, JAK1, CDK2AP2, SUN2, TYROBP, MAPK1, ABI3, PLAC8, LYAR, CDKN2D, GLIPR1, PTMS, MYL6, TLN1, CLEC2B, ZAP70, PRELID1, ITGAL, MOB1A, NCOR2, HLA-DRB1, RAB27A, ID2, HLA-DPA1, ATP8A1, CCL4, CD53, ABHD17A, PDIA3, CD63, GNG5, AGTPBP1, SLC20A1, OSTF1, PPP1R18, SIPA1, ITCH, STAT4, IQGAP1, ZBTB38, GSTP1, CCDC88C, DNAJC1, FCRL6, KLRK1, PPP3CC, ARAP2, DHRS7, FYN, RNF125, GNLY, CAP1, TGFBR1, EFHD2, S1PR5, CBLB, PTPRA, PRF1, CYTH4, PTP4A2, APMAP, LAG3, CALM1, ARPC2, IKZF2, LSP1, IFITM2, GYG1, NCR3, CYBA, OFD1, KLRG1, LPCAT1, ARHGAP25, PARP15, ACAA2, BZW1, AHNAK, SYTL3, MACF1, RHOC, TACC1, LITAF, RASSF1

Column: 44161_2022_208_MOESM3_ESM.xlsx-T_cells_-_C9_DEG-T_cells_-_C9_DEG
Genes (342): IDH2, PPP2R2B, MAP4, MATK, HEXA, CD74, REL, PRKCB, IQGAP1, CDK2AP2, PARP14, FLOT1, ADGRG1, MCTP2, CST7, RASAL3, PYCARD, CX3CR1, PITPNC1, AKNA, MYBL1, PYHIN1, KDM5A, PTP4A2, SAMD3, SCP2, USP24, DUSP2, LYST, MXD4, CLIC3, HMGN3, CSK, RALGDS, PIK3R5, HLA-DPB1, SLC75A1, UBE2F, ATM, IKZF2, FCRL6, ACTR2, CD244, CISD3, MSN, TLN1, CMC1, CCNDBP1, GLIPR1, SRPK2, ACAA2, RNF166, GZMM, YWHAZ, SYTL3, HERPUD1, ACTN4, EOMES, BTN3A2, TRPV2, IRF1, LPCAT1, STOM, GZMH, GPR174, CD99, BLOC1S1, KLRC4, CEP78, FLNA, STARD7, NCR3, UHMK1, ZBTB38, MBP, PPP1R18, NFATC3, PAXX, IER2, CYB561D2, SERPINB6, ATP8A1, PTGDR, SRGN, PRELID1, UTRN, MLLT6, LCP1, CBLB, C1orf21, ITGB2, CCDC69, ITGAL, SRSF9, CRTAM, NKG7, PKN1, FBXO7, PTPRE, TAOK3, RAB8B, PLAAT4, RAB1B, PDIA3, S1PR5, NFATC2, GUK1, USP33, TGFBR3, CCL4, SYNE2, CD160, STAT4, EPS15, SUN2, MOB1A, BSG, VASP, SIPA1, DIP2A, STK17A, MT2A, MACF1, ARF6, RNF19A, XCL2, PXN, ARL6IP1, PTPN6, OSTF1, ARPC4, KLRG1, GSTP1, GPR65, CD53, DHRS7, MAPK1, MIEN1, CYTH4, PLEKHF1, TPST2, PLAC8, ABI3, ADRM1, PTPN4, AOAH, FERMT3, CIAO1, CFLAR, CLTC, PIP4K2A, HOPX, RNF213, PTPN7, DAXX, ZAP70, CYRIB, F2R, SERPINB9, TFDP2, IVNS1ABP, STK39, CTSD, RAB27A, ADAM8, LAG3, LAIR2, ID2, MYO1G, HLA-DRB1, HLA-F, ITCH, ARHGAP25, ADRB2, GNPTAB, UBE2E3, TBX21, DIAPH1, AKAP13, ACTB, DCAF5, ACADVL, GZMB, TSEN54, RAC1, CHST12, APOL6, JAZF1, HDDC2, PFN1, HLA-A, ARIH2, PRF1, RAB5IF, IQGAP2, SSBP4, MAP1LC3B, TPM3, KLRF1, HCST, EFHD2, GZMA, BTN3A1, IKZF3, CDKN2D, KIR3DL1, CYCS, TSLIG1, TGFBR1, PTPRJ, ZBTB7A, KLRD1, KLF12, BZW1, DOK2, SUPT4H1, GNG2, SLAMF7, ARPC5L, PPP2R5C, TMEM109, CAP1, IL2RB, ARL4C, HLA-C, CASP1, PARP15, PLEK, NDUFB7, USP28, BIN2, CLEC2B, SYNE1, APMAP, ATP2B4, CAPN2, ITGB1BP1, ZEB2, CD3G, CD63, TNFRSF1A, ADGRE5, KLRC3, PPP3CC, PRKACB, PRR5, DNAJC1, PSMA6, PRKCH, ABHD17A, CD247, INPP5D, SERPINB1, RAB9A, LYAR, RAP1B, CAPNS1, FGR, ANXA6, NHERF1, FMNL1, KLRC2, AGTPBP1, C12orf75, FGFBP2, CD300A, UBB, CFL1, RUNX3, CALM1, APOBEC3G, SPN, PRDM1, STARD3NL, RABGAP1L, MYO1F, SH2D2A, HLA-DPA1, KLRK1, PSMB9, SASH3, IGF2R, PRSS23, PLAAT3, MIDN, CYBA, DNAJB14, G6PD, ANXA2, STK10, SACM1L, RFTN1, TYROBP, TTC38, RASSF1, SLAMF6, RAB29, FKBP11, PTPRA, RAB37, IFITM2, KLRB1, LSP1, FBXW5, PTPN22, TOX, POFUT4, CD81, FCGR3A, FCRL3, ARHGAP9, LITAF, IDI1, DGKZ, PPP1CA, CCL5, DERL1, GNLY, DBI, H1-4, NCOR2, CTSW, SLC20A1, FYN, SH2D1A, PTPRC, SEPTIN7, PTPN18, TIGIT, ARPC2, BATF, VAMP5, GET3, CLIC1, CTSC, ZFAND6, SUB1, PSMB10, APOBEC3C, MAPRE2, TGFB1, RHOC

Column: 44161_2022_208_MOESM3_ESM.xlsx-T_cells_-_C10_DEG-T_cells_-_C10_DEG
Genes (193): ARHGAP45, LARS1, TGFBR2, SARAF, FBL, PDE3B, RRP1B, NOSIP, LEF1, IMPDH2, SH3YL1, NME2, PABPC1, RGS10, TSPAN32, RIN3, BTG1, CD248, MT-CO3, GYPC, NSMCE1, DCK, NACA, SLC25A5, SNRNP40, NT5E, ATP5MC1, LSR, FCER1G, TOMM20, ATP6V0E2, SERINC5, HSPE1, HNRNPA1, BANF1, SCML4, ORMDL3, HDAC7, CD8B, TRIM44, KLRC4, AKR1B1, APBA2, SNRK, MYC, NUCB2, PECAM1, SLC25A3, UXT, FOXP1, SRM, LDLRAP1, TMEM123, TCF7, TXNIP, MSL3, EIF3E, TPT1, RCAN3, A1BG, EIF4B, LSM4, MT-ATP8, ARHGAP15, TMEM204, FCMR, LTBP3, PIK3IP1, EIF2S3, PCED1B, TMEM106B, ZFAND1, SLC25A6, MT-ND2, CHMP7, MT-ND4, TBCA, PTPN6, EIF2A, SMAP2, ATP5PO, UXS1, CHCHD10, ATM, MT-CO2, PRMT2, CD7, TRABD2A, RACK1, ACTN1, KLRK1, NELL2, EIF3M, MGAT4A, LTA4H, NPM1, SPINT2, YBX3, C12orf57, ATP6V1G1, NPDC1, MT-ND1, APEX1, COX4I1, AIF1, CTSW, RIPOR2, ST3GAL1, ALKBH7, EEF1D, EIF3D, BTF3, SAT2, OGT, RHOH, HSP90AB1, CCDC57, HSPB1, AK3, LDHB, CCT4, USP11, CD55, PRDX6, EEF2, SPTBN1, PLAC8, SELL, S100B, NFKB1, PHB1, EEF1G, MT-CYB, EIF3H, CCT3, TOB1, MT-ND5, ATP8A1, MT-ND4L, OXNAD1, THYN1, ARMH1, TXK, ZNF217, SELENOH, CNPY3, SERBP1, SERPINB6, MT-ATP6, NIFK, C1QBP, PASK, LIMD2, CARS1, LEPROTL1, MAL, BEX4, PPA1, ZNF22, CTSA, MT-ND3, THEMIS, RPIA, EIF3L, HMGN3, COX7A2L, CCR7, MT-ND6, RSL1D1, TTC3, SATB1, BACH2, CAMK4, HSPD1, MAML2, PYCR2, ABLIM1, GIMAP4, CD8A, MT1F, PSMB4, CCT2, AP1M1, PRKCA, CXCR4, NDFIP1, NDUFB5, NOP53, NAP1L1, CCDC85B, PURA, DENND2D, CD27

Column: 44161_2022_208_MOESM3_ESM.xlsx-T_cells_-_C11_DEG-T_cells_-_C11_DEG
Genes (100): RCSD1, CPA3, PGD, CARD16, OSTF1, IFITM2, EMP3, RNF130, TASOR, NFKBIA, PDCD4, NDUFB2, JPT1, KMT2E, CSDE1, RNF149, HDC, SPI1, S100A10, LST1, CFD, PIM1, STK24, PRDX1, TSPAN14, ATP6V0E1, ACTR2, FTH1, CST3, STMP1, FOS, GNG2, CTSD, ITSN2, FCER1G, CD44, AKAP13, GATA2, PECAM1, ARL6IP4, CSF2RB, SRGN, RABGAP1L, SOX4, NFKBIZ, ZEB2, STK10, CRBN, CAP1, TIMP1, LMO4, PSAP, TUBA1A, FGD3, ZFP36L1, PPP1R15A, PTMA, LITAF, SH3KBP1, SRRM1, ZFP36, RGS2, FTL, UBE2B, SAT1, S100A6, MS4A2, CXCR4, CDC42, CDC42EP3, CYLD, STXBP2, MAP1LC3B, EIF5, LYN, DDOST, CLC, NDUFA3, CAPG, DUSP1, ASAH1, NCF1, COX6B1, UBL5, CELF2, CUX1, SDHAF2, SRP19, TYROBP, CALM2, GLUL, CD63, DUSP6, AIF1, LCP1, UBB, EVI2B, IFI30, IFITM3, ATP5MK

Column: 44161_2022_208_MOESM3_ESM.xlsx-T_cells_-_C12_DEG-T_cells_-_C12_DEG
Genes (444): SMPD1, COPB1, NR4A2, UBE2S, APOBEC3G, GNPTAB, LTK, ERAP1, ADGRE5, KPNA4, SOCS1, ACAA2, SASH3, PTPN22, TNFSF14, COMMD7, GLS, CTSW, CD81, TENT2, NDUFB2, GNG2, PTCH2, TMEM273, SYTL2, GDI1, PARVG, HSPA5, GPR65, IL23R, SLAMF7, KLRB1, EHBP1L1, RNF213, SLA, IQGAP1, EZR, IL18RAP, MXD4, SMARCA5, AK2, CDC73, TMED2, ID2, HSP90AA1, HPGD, SH2D2A, RHEB, TTC39C, TPI1, GATAD2A, CALM1, CTSH, PDE4D, MT-ATP8, P4HB, ZFAND5, SEC61B, MIS18BP1, SH3GLB1, GYG1, RORA, IKZF2, EFR3A, GUK1, SLK, IL2RB, ARCN1, TLN1, FKBP2, S100A6, CCND2, NEDD9, LAG3, SELENOT, IL4I1, GCHFR, CTSD, C21orf91, ALOX5AP, S100A4, CTSC, ADRB2, GBP5, TC2N, TRAM1, HNRNPAB, EIF4A1, CXXC5, CD96, ABRACL, MYH9, ROMO1, NCR3, CCR6, SLC2A3, IGFLR1, ACADVL, PSMB5, LPXN, SIRPG, GRAMD1A, ACTR1A, HSPA4, TSPAN15, SYNE2, GLCCI1, KLHL28, HLA-B, LPIN1, VDAC1, TRIM22, ARL4A, FERMT3, PDIA3, CCDC107, SPOCK2, APMAP, CD8A, NDUFA9, POLR1H, NEK7, DEF6, CAP1, NFKBIZ, PRF1, MSN, ANXA2, PTBP1, TUBB4B, HOPX, SRRM1, TSEN54, SET, NCF1, CXCR6, IDI1, KLF6, ITM2C, YWHAH, CLTC, YARS1, FOS, CD63, HIF1A, PTPN7, TMC6, EMB, FAM50A, RANBP9, LGALS3, MACF1, ERN1, ARAP2, SLC15A4, SPCS3, TMIGD2, CERK, ARFGAP3, SNX10, LCP2, SESN1, PTGDR, GPR108, CCL5, LST1, PSD4, SELENOK, NCOA7, SETX, GPR171, SDF2L1, TLE1, CALHM2, CTSA, TMEM107, CDK2AP2, LYAR, FAM177A1, MLLT6, FAM3C, SRPRA, HSP90AB1, ARF4, DDIT4, IFNGR1, TPD52, LPCAT4, IL18R1, RUNX2, PDCD4, ANP32E, IER3IP1, CEBPD, MLEC, RAB18, CMTM3, KTN1, MAN1A1, PREX1, AUTS2, CLEC2B, CHST12, TMX4, WIPF1, CD69, BZW1, PPM1K, MANF, H2AC20, JUNB, PHACTR2, CSRNP1, MIA2, TPM3, CD2, NFKBIA, OS9, HLA-F, GZMM, MARK3, COPZ1, JUN, TAPBP, KLRG1, STAU1, DDX3X, THEMIS, ILF2, PERP, FOSL2, MBNL2, GLIPR2, RAB8B, PCMT1, VEGFB, CST7, HELZ, TGFBR1, JUND, ENO1, STIM2, OSTF1, EPS15, THAP12, MBD2, PPP1R14B, TMEM109, PPP1R15A, BCCIP, MPC1, KLF13, DIAPH1, JAML, TACC1, KIF5C, PTMS, GAPDH, INTS6, PRRC2C, PMVK, ZBTB16, DNAJC3, LSR, TUBA1A, ASCC3, DHRS7, PSTPIP1, DNAJB11, SORBS3, BTG2, PIK3CG, GLO1, CD53, SAMD9L, MARCHF9, AQP3, DPP4, ADAM10, BCL2L1, ZFP36L1, NRIP1, SEC61A1, PTPN4, SPN, CISD3, SLAMF1, YWHAQ, STK17A, NR1D2, DNAJC1, GZMA, EIF3J, UBE2M, PNP, PPP6R1, FTSJ1, PDK3, TMEM170A, TNF, FKBP11, IDS, PAK2, MYBL1, SLC3A2, GOLGB1, CAPG, YIF1B, TIMM17A, RAB1B, YME1L1, JAK1, STXBP2, CIAO2B, ORMDL2, IL32, ACTN4, DCTD, EML4, GSDMD, PRR5, POMP, POLR2L, SSR3, GZMK, MAF, ITCH, IL2RG, TGFB1, GNAS, MAPRE2, SATB1, HCST, PRDM1, PDIA6, ABCF1, CHD4, DHX36, DBN1, ARHGAP26, CD2AP, WDR74, DYNLT3, YPEL5, SLC7A5, PDIA4, STN1, LYSMD2, ABCB1, MAPKAPK2, MATK, COPS9, ATF7IP2, PIP4K2A, IFI35, HLA-C, ODC1, PARP8, MKNK1, LDHA, STK17B, CD48, SEC11C, OSTC, SURF4, ODF2L, UBC, LAPTM5, PLCB1, ZFP36, FLNA, ELK3, RPN1, IER5, STK24, TXNDC12, LCP1, SIPA1, TPM4, SLC20A1, RRP7A, ABHD14A, ITGAE, CANX, STK26, VSIR, ARF1, GSR, CLIC1, RHOC, CKLF, SRGN, ZNF652, LFNG, SLC25A24, BHLHE40, G3BP2, CCNH, YIPF5, PAXX, MAPRE1, ACO2, IVNS1ABP, ACTB, MYO1F, FNBP1, IL12RB1, ARPC5L, UBE2V1, MYDGF, MYLIP, PPP2R5A, CASP1, CDC42EP3, DNM2, UBAP1, STOM, PA2G4, FOSB, PPIB, BRMS1, CCL4, ARHGDIA, DUSP2, SLC4A10, ELP5, IFI27L2, TP53I13, ME1, RORC, NASP, SLC38A2, PRNP, REL, TMED10, CHD9, SAR1B, DUSP1, TIMCC, TNIP1, TNFAIP3, REEP5, PLEKHA2, CD164

Column: 44161_2022_208_MOESM3_ESM.xlsx-CD4_T_cells_-_C0_DEG-CD4_T_cells_-_C0_DEG
Genes (67): ZYX, LIME1, ARHGAP15, PTPN20, GCSAM, KRT1, GSTK1, S1PR1, ITGB1, MAL, NICOL1, ITK, ADGRE1, ANKRD29, KLF2, NEFL, MDFIC, OPTN, SORL1, PASK, TXNIP, GIMAP4, CYLD, SH3BP5, RNF214, CORO1B, DST, MYH9, INPP4B, RASSF6, ODF2L, GPR183, PABPC1, SELL, FYB1, PLXNA4, WNK1, FXYD5, KLHL25, SLC40A1, TRADD, FTH1, ADAM23, MARCKSL1, NIN, CSGALNACT1, ITGAL, TTC39C, PLP2, SLC38A2, IL6R, NOSIP, TESPA1, CITED2, HSPD1, CDC25B, MAP3K1, GLIPR1, STAT1, SORCS3, CD5, HIVEP2, GATA3, ZDHHC23, TRIM2, IRGM, APP

Column: 44161_2022_208_MOESM3_ESM.xlsx-CD4_T_cells_-_C1_DEG-CD4_T_cells_-_C1_DEG
Genes (117): SIRPG, TTC3, GIMAP1, LDLRAP1, PDE7A, WDR17, SORCS3, EIF3H, NACA, MT-CO2, SARAF, TKTL1, LIMD2, H1-0, NUPR2, ACTN1, MMP28, NELL2, CFAP418, RACK1, CCDC163, ABLIM1, BTG1, STX1B, TGFBR2, SERPINF1, MT-CO3, KRT73, THEM4, MT-ATP6, SH3YL1, HSPB1, CFAP44, CHD3, CHST2, BCL11B, TMIGD2, ZNF491, SMDT1, LDHB, SPDYE5, TNRC6B, APP, EIF4B, LAIR1, BEND5, C12orf57, AIF1, SLC5A2, RIN3, MYO15B, PTPN6, SSBP2, SPINT2, LEPROTL1, SERP1, CNN3, PTPN20, CATSPER2, LEF1, TRABD2A, NSA2, C19orf38, CHMP7, MT-CYB, CAMK4, TXK, C1orf162, APBA2, SNX9, EPHX2, ID3, PADI4, KMT2A, NUCKS1, EIF3L, NOP53, EEA1, BACH2, CCR7, PTMA, PABPC4, CD27, KLHDC8B, ANKRD55, PROX2, ATM, GYPC, ADI1, GIMAP5, IPCEF1, TCEA3, GCC2, CD79A, IGF1R, EIF3E, EEF1G, CD38, LBH, SLC60A1, MT-ND4, SOWAHD, PIK3IP1, TTC28, NPM1, DENND2D, CLCN5, U2SURP, PRMT2, NOG, RGS10, GIMAP7, MAML2, DBNDD1, TCF7, MT-ND4L, DGKA

Column: 44161_2022_208_MOESM3_ESM.xlsx-CD4_T_cells_-_C2_DEG-CD4_T_cells_-_C2_DEG
Genes (179): MAML2, TMED6, PIM1, TRAT1, TPST1, NSA2, FHIT, ZNF101, BTG2, EEF1G, HYKK, PRKCA, COL18A1, ZBED11, CAMK4, EIF3E, KRT73, LITAF, OBSCN, TESPA1, MT-ND4L, MT-ATP6, BTG1, ITGA6, GSTM2, PIK3IP1, GIMAP1, RGL1, EIF3H, NPIPB12, IRF4, EEF2, BBX, LZTS3, S100A9, SLC40A1, MT-ND1, STX1B, NACA, LIMD2, TSKS, SOCS2, KLF3, IMPDH2, RIN3, ACTN1, LAMC3, CD55, SNX9, PRXL2A, KLHL3, PCED1B, RAB34, GIMAP7, EIF3L, LDLRAP1, CYLD, SEMA6A, NPHP3, BCL11B, SERPINE2, UPF3A, PRMT2, LEPROTL1, MT-ND4, GREM2, LRRN3, IGF1R, ALKBH7, GIMAP6, SORCS3, TXNIP, RGS10, RCAN3, UBQLN2, TUT4, RACK1, ADTRP, FCMR, UPP1, NOP53, MLLT3, AK5, KIAA0040, CLCN5, FOXP1, HSPG2, NELL2, SYNM, GIMAP5, C19orf38, CISH, KLHDC8B, RNF157, UBALD2, MSL3, CNN3, NOG, ETS1, DNAH6, OXNAD1, ARL4D, SOCS6, BEND5, TCF7, MAP3K1, IL6ST, SMARCA1, EPHX2, MT-CO3, EDA, DACT1, NPM1, ATM, FAM229B, WDR17, ZNF433, C12orf57, UCP2, TMEM123, EIF4B, TRABD2A, MGAT4A, CITED4, LPIN2, EPHB6, ADI1, MYC, FAM13A, XBP1, CCR7, DGKA, KRT18, SPTBN1, RIPOR2, LEF1, PASK, SERP1, TXK, GYPC, ITK, SMDT1, CLEC2D, SHISAL2A, CXADR, DHDH, LBH, DHRS3, BCL2, TNRC6B, TAB2, MAL, PEX12, MT-CO2, TMIGD2, PDE3B, ARMH1, CXCR4, LDHB, APP, SARAF, ARL4C, GCC2, H1-2, USP10, APBA2, TGFBR2, ZMYND12, NLN, KLF2, CITED2, SPINT2, SESN3, TTC3, MT-CYB, MMP28, CEBPZ, SATB1, CSGALNACT1
